Source: Rummagene, which extracts columns of genes from supplementary tables. Genes are given as human symbols even where the study used another organism, and not in the table's order.

Genes (6): CD4, CD8A, MLH1, MSH2, MSH6, PMS2
Column: CAM4-11-2085.nxml--Molecule
Caption: as previously reported. 29 , 30 The primary antibodies used are shown in Table **1**  Primary antibodiesCD8CD4FoxP3MLH1MSH2MSH6PMS2PD‐L1

Paper: PMC9119359
